Paper: PMC9898035
Source: Rummagene, which extracts columns of genes from supplementary tables. Genes are given as human symbols even where the study used another organism, and not in the table's order.

Column: 41375_2022_Article_1762.nxml--Unnamed_0
Caption: The analysis of TP5**3**  Frequency of somatic mutations occurring in Waldenström’s macroglobulinemia as a basis for the design of a next-generation sequencing panelGeneMYD88CXCR4KTM2DTP53CD79A/BARID1ANOTCH2PRDM1HIST1H1EMYBBP1ATRAF3TRAF2RAG2HIST1H1BHIST1H1D
Genes (13): TRAF3, H1-4, H1-5, PRDM1, ARID1A, CXCR4, RAG2, TP53, NOTCH2, MYD88, MYBBP1A, H1-3, TRAF2
